Gene lists read by software from the paper's tables and supplementary files (Rummagene). Names were converted to human gene symbols, whatever the organism studied; row order is not kept.

Genes (377): AASS ABCA10 ABCC10 ABTB1 ACADVL ACAP3 ACCS ACIN1 ADAT2 AGER AHI1 AKAP17A AKAP8L ANAPC4 ANKRD10 ANKRD13D ANKRD23 ANKRD36 ANKZF1 AP1G2 ARFGAP1 ARGLU1 ARHGAP27 ARHGAP33 ARHGEF1 ARL17A ASXL1 ATAD3B ATG16L2 ATG4B ATP6V1C2 AVIL BCO2 BRICD5 BTAF1 C1orf159 CALML6 CAPN10 CAPN12 CAPRIN2 CATSPER2 CATSPERH CCDC14 CCDC146 CCDC17 CCDC66 CCDC93 CCNL1 CCNL2 CDK10 CDK11A CDRT4 CEACAM19 CENATAC CENPT CEP164 CEP95 CFLAR CHKB CLASRP CLCN6 CLDN15 CLK1 CLK2 CLK4 COL4A5 COL7A1 CORO6 CPAP CPLX1 CROCC CRYGS CSAD CTC1 CUL9 CWC25 CXXC1 CYP2E1 DBF4B DCUN1D4 DDX17 DDX3Y DENND4B DGCR8 DHX35 DLEC1 DMTF1 DNAH1 DNHD1 DOCK6 DONSON DOP1A DPH1 DPH7 DPY19L2 DYNLT2 ECHDC2 EFHC1 EME2 EML3 ENGASE ENO3 EPOR ERP29 EXD3 FADS3 FAM193B FAM219A FAM229A FCHSD1 FGF17 FHOD1 FLCN FNBP4 FTCD GABBR1 GBA2 GDPD3 GGA3 GNRH1 GOLGA8A GOLGA8B GON4L GPT GSDMB GSTZ1 GTF2IRD2B GTPBP2 HDAC10 HDAC6 HDAC7 HEXD HNRNPH1 HOXA2 IDS IGHMBP2 IKBKB IL11RA INHA INPP5E INPPL1 INTS3 INTU ITGA10 ITIH4 KANSL3 KAT2A KCNAB3 KCNIP2 KDM5D KHDC4 KIFC2 KLC1 KLHDC1 KLHL17 KLHL3 KNTC1 L3HYPDH L3MBTL1 LAMA3 LAMA5 LENG8 LGALS4 LMBR1L LMNB1 LPIN3 LRFN4 LSMEM1 LTB4R LUC7L LUC7L3 LZTR1 MAFK MAN2C1 MAPK15 MAPK8IP3 MAPKBP1 MAST2 MATCAP1 MAZ MDM4 METTL17 MIB2 MICAL3 MICALL2 MINK1 MKNK1 MLXIPL MPP3 MSANTD2 MSS51 MTA1 MTHFSD MUTYH MXD3 MYO15B MYO18A MYO9B MZF1 NAA16 NADSYN1 NBEAL2 NDUFC2 NEIL1 NEURL4 NFKBID NFKBIZ NISCH NKTR NPEPL1 NPHP3 NPIPB5 NPPA NRBP2 NSMCE1 NSMF NXF1 ODF2L OGT OSBPL7 PABPC1L PACS2 PAN2 PAXBP1 PBX4 PCBP4 PDE8A PHC1 PHYKPL PIGL PILRB PJVK PLA2G6 PLCG1 PLGLB1 PLIN5 PLXNB1 PMFBP1 PNISR PNN POGZ POLM POU5F1 POU6F1 PPP1R3E PPWD1 PRAM1 PRPF3 PRPF40B RABL2A RAD52 RBM19 RBM33 RBM5 RBM6 REC8 REV3L RGL3 RHBDF1 RHOT2 RIC3 RNF166 RNF207 RUFY3 RXRB SALL4 SBF1 SCML1 SCNN1D SEC31B SEC61A2 SEMA6C SFI1 SGK2 SGSM2 SHFL SIL1 SIM2 SIN3B SLC23A3 SLC25A27 SLC25A28 SLC25A29 SLC25A34 SLC26A6 SLC39A13 SLC49A3 SLC7A6OS SMC5 SNED1 SNRNP70 SOX13 SPAG8 SPAG9 SPG7 SPPL2B SPTBN5 SRRM2 SRSF11 STAT2 STK11IP STK36 STX16 STX1A SUGP2 SULT1A3 SUPT7L SYNGAP1 SZT2 TAF1C TBC1D2B TCERG1 TCIRG1 TENT4A THBS3 THOC1 TJAP1 TMED3 TMEM256 TMEM259 TMEM63A TNFRSF10B TNFRSF25 TNRC6A TOP3B TPCN2 TRAF1 TRIM3 TRIM45 TRMU TSNAXIP1 TTC14 TTC21A TTLL3 TTLL4 TUB TUBE1 TUBGCP6 TYK2 U2AF1L4 UBAP1L UBXN11 UCKL1 ULK1 USF1 USP35 VAMP1 WDR19 WDR27 WDR59 WDR90 WSB1 XRCC3 YJEFN3 YJU2B ZBTB17 ZC3H12A ZFC3H1 ZMAT1 ZNF10 ZNF169 ZNF224 ZNF251 ZNF276 ZNF333 ZNF337 ZNF439 ZNF540 ZNF596 ZNF692 ZNF700 ZNF783 ZNF789 ZNF83 ZRANB2 ZSWIM8 ZZEF1
Column: DataSheet_4.csv--Unnamed_0
Caption: used to calculate the prognostic risk of the brown and yellow module genes ( **Supplementary Table 4**)  Univariate Cox regression analysis of prognostic risk for genes in the brown and yellow modules  Click here for additional data file

Genes (214): ABCA10 ABTB1 ACADVL ACAP3 ACCS ADAT2 AGER AKAP17A AKAP8L ANKRD10 ANKRD13D ANKRD23 ANKZF1 AP1G2 ARFGAP1 ARGLU1 ARHGAP33 ARHGEF1 ATAD3B ATG16L2 ATG4B ATP6V1C2 BCO2 BRICD5 C1orf159 CALML6 CAPN10 CAPN12 CATSPER2 CATSPERH CCDC17 CCNL2 CDK10 CDK11A CDRT4 CEACAM19 CENATAC CENPT CEP95 CHKB CLASRP CLDN15 CLK1 CLK2 CLK4 COL7A1 CORO6 CPLX1 CROCC CRYGS CSAD CXXC1 CYP2E1 DLEC1 DNHD1 DPH7 DPY19L2 DYNLT2 ECHDC2 EFHC1 EME2 EML3 ENGASE ENO3 EPOR EXD3 FADS3 FAM193B FAM229A FCHSD1 FGF17 FHOD1 FTCD GABBR1 GDPD3 GNRH1 GOLGA8A GOLGA8B GPT GSDMB HDAC10 HEXD HOXA2 IL11RA INHA ITIH4 KAT2A KCNAB3 KCNIP2 KHDC4 KIFC2 KLC1 KLHL17 L3HYPDH L3MBTL1 LENG8 LGALS4 LMBR1L LPIN3 LRFN4 LSMEM1 LTB4R LUC7L LUC7L3 LZTR1 MAPK15 MAPK8IP3 MAST2 MATCAP1 METTL17 MIB2 MICALL2 MLXIPL MPP3 MSANTD2 MSS51 MTHFSD MUTYH MXD3 MYO15B MZF1 NADSYN1 NEIL1 NFKBID NPEPL1 NPHP3 NPIPB5 NPPA NSMF NXF1 OSBPL7 PABPC1L PACS2 PBX4 PCBP4 PHYKPL PIGL PILRB PJVK PLA2G6 PLGLB1 PLIN5 PMFBP1 POLM POU5F1 POU6F1 PPP1R3E PRAM1 PRPF3 RABL2A RBM5 RBM6 REC8 RGL3 RHBDF1 RHOT2 RIC3 RNF166 RNF207 SCNN1D SEC31B SEMA6C SFI1 SGK2 SGSM2 SHFL SLC23A3 SLC25A27 SLC25A28 SLC25A29 SLC25A34 SLC26A6 SLC39A13 SLC49A3 SNRNP70 SPAG8 SPG7 SPPL2B SPTBN5 STK11IP STX1A SULT1A3 TAF1C TCIRG1 THBS3 THOC1 TMEM259 TNFRSF25 TRAF1 TRMU TSNAXIP1 TTC21A TTLL3 TUBGCP6 U2AF1L4 UBAP1L UBXN11 UCKL1 USF1 VAMP1 WDR27 WDR59 WDR90 XRCC3 YJEFN3 YJU2B ZBTB17 ZC3H12A ZNF276 ZNF540 ZNF692 ZNF783 ZNF789 ZNF83
Column: DataSheet_2.csv--gene
Caption: r = 0.27, p = 7e−09. The brown and yellow genes are shown in **Supplementary Tables 2**  List of genes in the brown module  Click here for additional data file

Genes (163): AASS ABCC10 ACIN1 AHI1 ANAPC4 ANKRD36 ARHGAP27 ARL17A ASXL1 AVIL BTAF1 CAPRIN2 CCDC14 CCDC146 CCDC66 CCDC93 CCNL1 CEP164 CFLAR CLCN6 COL4A5 CPAP CTC1 CUL9 CWC25 DBF4B DCUN1D4 DDX17 DDX3Y DENND4B DGCR8 DHX35 DMTF1 DNAH1 DOCK6 DONSON DOP1A DPH1 ERP29 FAM219A FLCN FNBP4 GBA2 GGA3 GON4L GSTZ1 GTF2IRD2B GTPBP2 HDAC6 HDAC7 HNRNPH1 IDS IGHMBP2 IKBKB INPP5E INPPL1 INTS3 INTU ITGA10 KANSL3 KDM5D KLHDC1 KLHL3 KNTC1 LAMA3 LAMA5 LMNB1 MAFK MAN2C1 MAPKBP1 MAZ MDM4 MICAL3 MINK1 MKNK1 MTA1 MYO18A MYO9B NAA16 NBEAL2 NDUFC2 NEURL4 NFKBIZ NISCH NKTR NRBP2 NSMCE1 ODF2L OGT PAN2 PAXBP1 PDE8A PHC1 PLCG1 PLXNB1 PNISR PNN POGZ PPWD1 PRPF40B RAD52 RBM19 RBM33 REV3L RUFY3 RXRB SALL4 SBF1 SCML1 SEC61A2 SIL1 SIM2 SIN3B SLC7A6OS SMC5 SNED1 SOX13 SPAG9 SRRM2 SRSF11 STAT2 STK36 STX16 SUGP2 SUPT7L SYNGAP1 SZT2 TBC1D2B TCERG1 TENT4A TJAP1 TMED3 TMEM256 TMEM63A TNFRSF10B TNRC6A TOP3B TPCN2 TRIM3 TRIM45 TTC14 TTLL4 TUB TUBE1 TYK2 ULK1 USP35 WDR19 WSB1 ZFC3H1 ZMAT1 ZNF10 ZNF169 ZNF224 ZNF251 ZNF333 ZNF337 ZNF439 ZNF596 ZNF700 ZRANB2 ZSWIM8 ZZEF1
Column: DataSheet_3.csv--gene
Caption: of bicalutamide for each sample in the TCGA-PRAD dataset. WGCNA was constructed based on 18**3**  List of genes in the yellow module  Click here for additional data file

Paper: PMC10151815
